Paper: PMC10304839
Source: Rummagene, which extracts columns of genes from supplementary tables. Genes are given as human symbols even where the study used another organism, and not in the table's order.

Column: life-13-01296.pdf-4-Gene_Symbol
Genes (7): AR, EGFR, ESR1, HSP90AA1, MAPK1, PIK3CA, SIRT1

Column: life-13-01296.pdf-4-Gene_Symbol_1
Genes (7): CDH1, CREBBP, CTNNB1, EGFR, HSPA4, PTEN, VEGFA
